Paper: PMC9484220
Source: Rummagene, which extracts columns of genes from supplementary tables. Genes are given as human symbols even where the study used another organism, and not in the table's order.

Column: 12943_2022_1654_MOESM1_ESM.doc-1-Gene_name
Caption: The RNA seq data and clinical pathologic information (Table S**1**)  Additional file 1: Fig S1. Knockdown of MIAC promotes RCC cell proliferation and migration. (A, B) The relative expression level of MIAC was significantly down-regulated by MIAC knockdown. Knockdown of MIAC promotes RCC cell proliferation (C) and cell migration (D). (E) Knockdown of MIAC promotes RCC cell cycle arrest or inhibits cell apoptosis (F). *P<0.05, **P<0.01, ***P<0.001. Fig S2. The strategy that explore the specific binding sites between MIAC and AQP2. (A) Strategy of recombinant plasmid construction of different AQP2 mutants based on the molecular docking analysis. (B) Identify the successful transfection of different AQP2 mutants by GFP fluorescence detection. The purity and molecular weight analysis of chemically synthesized Biotin-MIAC peptide by HPLC (C) and LC-MS(D). Fig S3. Knockdown of AQP2 promotes RCC cell proliferation and migration. (A) Relative expression of AQP2 in early and late stage of KIRC samples. (B) Kaplan-Meier analysis of the correlation between AQP2 levels and overall survival in RCC samples. (C, D) The relative expression level of AQP2 was significantly down-regulated by AQP2 knockdown. Knockdown of AQP2 promotes RCC cell proliferation (E) and cell migration (F). The RCC cell cycle arrest was promoted by knockdown of AQP2 (G). Knockdown of AQP2 has no effect on the RCC cell apoptosis (H). *P<0.05, **P<0.01, ***P<0.001, n.s no significance Fig S4. The purity and molecular weight analysis of chemically synthesized MIAC peptide by HPLC (A) and LC-MS (B) Supplementary Table S1. Clinical pathologic characteristics of 530 KIRC patients in the original TCGA database Supplementary Table S2. The sequences of different siRNA Supplementary Table S3. The sequences of qPCR primers Supplementary Table S4. The molecular docking results of the mainly binding sites between MIAC and AQP2
Genes (17): ATP11B, BRINP2, DGKQ, EGFR, EREG, IFI27, LIMK1, OAS1, ONECUT1, PTCD3, SLC9A2, SLFN13, SPDYC, STK32C, TAS2R10, TAS2R16, TTPA

Column: 12943_2022_1654_MOESM1_ESM.doc-2-Primer_Name
Genes (17): AQP2, BRINP2, DGKQ, EGFR, EREG, GAPDH, LIMK1, OAS1, ONECUT1, PTCD3, SLC9A2, SLFN13, SPDYC, STK32C, TAS2R10, TAS2R16, TTPA
